Paper: PMC8792134
Source: Rummagene, which extracts columns of genes from supplementary tables. Genes are given as human symbols even where the study used another organism, and not in the table's order.

Column: 251_2022_Article_1253.nxml--Gene_name
Caption: Out of 379 immune genes, 341 genes were located in the autosomes, 1**2**  Genes differentially expressed by A) sex and B) habitat in brain tissue of 24 Kentish plovers from ChinaA) SexJMJD6RPS6FGF10NFIL3GOLPH3FSTTRIM14KLF4MEF2CRAB3CDAPK1B) HabitatIGF1RBRAFFOXO3CHAAL00000005676*NRARPEGR1FOXP1SFRP1IGFBP2ACP6PRDX3P4HTMLOC105410688IMPDH2GPICTNNB1ATP1B1
Genes (26): ACP6 ATP1B1 BRAF CTNNB1 DAPK1 EGR1 FGF10 FOXO3 FOXP1 FST GOLPH3 GPI IGF1R IGFBP2 IMPDH2 JMJD6 KLF4 MEF2C NFIL3 NRARP P4HTM PRDX3 RAB3C RPS6 SFRP1 TRIM14
